Paper: PMC5137168 (part 3 of 3)
Gene lists read by software from the paper's tables and supplementary files (Rummagene). Names were converted to human gene symbols, whatever the organism studied; row order is not kept.

Column: srep38411-s6.xls-CD4_S40_VS_S90_DMR-GeneName
Caption: Supplementary Table S5
Genes (2001): AATF, ABCA10, ABCA2, ABCB8, ABCC2, ABCC4, ABCC5, ABCC9, ABCD3, ABHD12, ACO2, ACOT13, ACOT4, ACOT7, ACOXL, ACSF3, ACSM3, ACSS2, ACSS3, ACTR10, ACTR3B, ADAM11, ADAM12, ADAM22, ADAM29, ADAM32, ADAMTS12, ADAMTS3, ADAMTS9, ADAMTSL3, ADAMTSL5, ADAP1, ADARB1, ADARB2, ADAT1, ADCY2, ADCY3, ADCY5, ADCYAP1R1, ADD1, ADD2, ADGB, ADGRA3, ADGRD2, ADGRF5, ADGRL1, ADGRL2, ADGRL3, ADGRL4, ADGRV1, ADORA3, ADSS1, AFF1, AFF2, AFF3, AFG1L, AFG2A, AGL, AGMO, AGPAT2, AGPAT3, AGPS, AHNAK2, AHRR, AIFM1, AIM2, AK3, AKAP19, AKAP3, AKAP9, ALDH1A1, ALDH1L1, ALDH3A1, ALK, ALKBH8, ALPI, ALS2CL, AMN1, AMOTL1, AMPD3, AMPH, ANKRD12, ANKRD13D, ANKRD30A, ANKRD46, ANKS1A, ANKS1B, ANKS6, ANLN, ANO2, ANO3, ANO4, ANO6, ANO9, ANOS1, ANTXR1, AOAH, AOPEP, AP3B1, AP5M1, APBA2, APBB2, APOL2, APPL2, AR, ARAP1, ARB2A, ARF1, ARF4, ARFIP1, ARHGAP20, ARHGAP22, ARHGAP24, ARHGAP25, ARHGAP26, ARHGAP28, ARHGAP32, ARHGAP35, ARHGAP36, ARHGAP6, ARHGEF17, ARHGEF28, ARHGEF3, ARHGEF37, ARHGEF38, ARHGEF4, ARID1A, ARID5B, ARL8B, ARMC2, ARMCX2, ARSI, ASAP1, ASB9, ASIC2, ASPM, ASPSCR1, ASTL, ASTN1, ASTN2, ATAD3A, ATE1, ATF6, ATF7IP2, ATG16L2, ATG2A, ATG3, ATOH8, ATP10A, ATP11B, ATP12A, ATP1A2, ATP2B2, ATP2C1, ATP5F1C, ATP6V0E1, ATP6V1A, ATP8A2, ATP8B4, ATP9B, ATRN, ATRNL1, ATXN1L, AUTS2, AXDND1, AXIN1, B4GALNT1, B4GALT2, BAALC, BACH2, BAIAP2, BAIAP2L2, BANK1, BANP, BAZ1A, BCAT1, BCKDHB, BCL11B, BCL2L2-PABPN1, BEGAIN, BEND5, BEX4, BICD1, BID, BIN1, BLTP1, BLTP2, BMPR1B, BMX, BNC2, BNIP2, BOC, BRAF, BRAT1, BRD10, BRWD1, BSN, BTBD7, BTBD9, BTK, BTNL3, C11orf21, C13orf42, C16orf90, C16orf96, C18orf63, C19orf12, C1QC, C1orf116, C1orf21, C1orf87, C2CD5, C3orf38, C4BPB, C4orf36, C5orf47, C6orf58, C8orf34, C9, CA1, CA10, CAAP1, CAB39L, CABIN1, CACNA1B, CACNA1G, CACNA1S, CACNA2D1, CACNA2D2, CACNA2D3, CACNA2D4, CACNG7, CACTIN, CADM1, CADM2, CADPS2, CALM1, CAMK1D, CAMTA1, CAP2, CAPRIN1, CASP5, CASP9, CAST, CASTOR2, CATSPERB, CAV3, CBFA2T3, CBLB, CBLN2, CBLN4, CCBE1, CCDC102B, CCDC138, CCDC144A, CCDC148, CCDC152, CCDC157, CCDC174, CCDC178, CCDC18, CCDC190, CCDC191, CCDC82, CCDC85C, CCNG1, CCNY, CCSER1, CD163L1, CD226, CD247, CD2AP, CD47, CD5L, CD6, CDC42BPA, CDC42SE2, CDCP1, CDH10, CDH12, CDH18, CDH19, CDH2, CDH20, CDH23, CDH4, CDH8, CDH9, CDK12, CDK14, CDK19, CDKL2, CDKL4, CEACAM4, CECR2, CELF2, CENPC, CEP112, CEP128, CEP152, CEP170, CEP85, CEP85L, CEP89, CEP97, CERKL, CERS6, CERT1, CFAP20, CFAP20DC, CFAP299, CFAP418, CFAP46, CFAP47, CFAP54, CFAP97, CFDP1, CHAT, CHD7, CHD9, CHID1, CHLSN, CHM, CHMP4B, CHMP5, CHODL, CHRDL1, CHST8, CIC, CIDEA, CISD1, CKAP4, CLDN11, CLDN12, CLDN20, CLEC16A, CLIC4, CLINT1, CLPB, CLPTM1L, CLSTN2, CLTCL1, CLVS1, CMAS, CMSS1, CNBD1, CNGB3, CNOT4, CNR1, CNTN3, CNTN4, CNTN5, CNTN6, CNTNAP2, CNTNAP4, CNTNAP5, COA1, COG5, COG6, COL13A1, COL15A1, COL16A1, COL18A1, COL21A1, COL22A1, COL23A1, COL25A1, COL4A5, COL6A6, COL8A1, COL9A3, COMMD10, COP1, CORO2A, COX10, COX7B, COX7C, CP, CPA6, CPAMD8, CPEB2, CPEB3, CPLANE2, CPNE8, CPS1, CPVL, CPXM2, CRACR2A, CRADD, CREB1, CREM, CRTAC1, CRTC1, CRYBB2, CS, CSMD1, CSMD2, CSMD3, CSNK1G2, CSPG4, CSRNP3, CT55, CTBP2, CTC1, CTDSPL, CTNNA1, CTNNA2, CTNNA3, CTRB2, CTU1, CUL4B, CWC22, CWC27, CWF19L2, CXCL6, CXCR5, CYB5R1, CYP26B1, CYREN, CYRIB, CYTH1, CYTH3, DAB1, DACH2, DACT2, DAGLA, DAPK1, DARS1, DCAF12L2, DCAF8L2, DCC, DCDC2, DCHS1, DCHS2, DCLK2, DCTN4, DCUN1D5, DDX1, DDX10, DDX31, DDX51, DDX60, DDX60L, DEF6, DEF8, DENND4B, DEPDC4, DGCR2, DGKB, DGUOK, DHRS12, DHX34, DHX40, DHX8, DIAPH2, DIAPH3, DIP2A, DIP2B, DIPK1A, DIPK1C, DIPK2A, DISC1, DISP3, DKK3, DLC1, DLEU7, DLG1, DLG2, DLG5, DLGAP1, DLST, DMD, DNAAF9, DNAH1, DNAH11, DNAH12, DNAH5, DNAH9, DNAJC13, DNER, DNLZ, DNM3, DNPEP, DOCK11, DOCK4, DOCK5, DOCK8, DOCK9, DOK7, DOP1A, DPH2, DPH5, DPP10, DPP6, DPP8, DPT, DPY19L1, DPY19L2, DPYSL3, DPYSL5, DSC3, DSCAM, DSTN, DTD1, DTHD1, DYNC1I1, DYNC2H1, DYNLT5, EBF1, EBF2, ECE2, ECHDC1, EDA, EDARADD, EDEM2, EDIL3, EDNRB, EDRF1, EEA1, EEF1D, EFCAB14, EFNA5, EFR3A, EHHADH, EIF2AK4, EIF4E1B, EIF4G3, EIF5B, ELAPOR1, ELAVL2, ELAVL4, ELF2, ELFN2, ELMO1, ELOVL6, ELSPBP1, EMC7, EMCN, EME2, EML5, EMX1, ENKUR, ENOX1, ENOX2, ENPEP, EPB41, EPB41L2, EPB41L3, EPB41L4A, EPB41L5, EPC1, EPHA5, EPHA6, EPHB2, EPM2A, EPN1, EPPK1, EPS15, EPS8, ERBB4, ERC1, ERC2, ERCC6L2, ERG, ERMARD, ERP27, ESR2, ESRRG, ESS2, ESX1, ETFA, EVC2, EXO5, EXOC6, EXOSC7, EXT1, EXTL1, EYA2, EYS, F8, FAF1, FAM110B, FAM133A, FAM135A, FAM13A, FAM13B, FAM13C, FAM162A, FAM194C, FAM20C, FAM219A, FAM227B, FAM3C, FAM9B, FANCB, FANCC, FANCL, FAR2, FARP1, FARS2, FAT3, FBLN1, FBLN2, FBN1, FBN2, FBXL17, FBXL2, FBXO10, FBXO2, FBXO22, FBXO28, FBXO31, FBXO40, FBXW4, FBXW7, FER, FER1L5, FGD2, FGD4, FGF12, FGF13, FGF14, FGF5, FGL1, FHIT, FHL2, FHOD3, FIGN, FIGNL1, FKBP5, FMN1, FMN2, FOXB1, FOXD4L5, FOXN2, FOXP2, FOXP4, FPGT-TNNI3K, FRAS1, FRMPD3, FRRS1, FRS2, FSCN1, FSHR, FSTL5, FTCDNL1, FTMT, FTO, FUNDC2, FUT5, FXYD2, FYB1, FYB2, GABRB1, GABRB3, GABRG1, GAK, GALK2, GALNT13, GALNT18, GALNT2, GALNT7, GALNTL6, GAREM1, GASK1B, GATD1, GBA3, GBE1, GCG, GDAP1, GDF6, GDI1, GFRA1, GFRAL, GFUS, GGT7, GIGYF2, GJA4, GJB7, GK, GK5, GLB1L2, GLB1L3, GLI2, GLI3, GLIS3, GLO1, GLRA3, GLYCTK, GNAI3, GNAO1, GNAQ, GNB1L, GNB2, GNG12, GNGT1, GOSR1, GOSR2, GP1BB, GPC3, GPC5, GPD2, GPHN, GPM6A, GPM6B, GPR137C, GPR146, GPR158, GPR35, GPRC5C, GRAMD2B, GRAMD4, GRB10, GRHL2, GRIA4, GRID1, GRID2, GRIK2, GRIK4, GRIP1, GRK5, GRM1, GRM7, GRM8, GSE1, GSTA5, GSTM2, GTF2A1, GTPBP8, GUCD1, GUCY1A2, GUCY2F, GYG2, GYPB, H2BC9, HAPLN1, HBS1L, HCFC1, HCFC2, HCN1, HDAC2, HDAC9, HDX, HECTD2, HECW1, HERC6, HERPUD2, HEXD, HEXIM2, HGS, HHEX, HIBADH, HIP1R, HIPK1, HIVEP2, HKDC1, HMCN1, HMGA2, HMGCS1, HNF4G, HPCAL1, HPSE2, HS3ST1, HS3ST2, HS3ST5, HS6ST1, HS6ST2, HS6ST3, HSBP1L1, HSD17B3, HSD17B4, HSPA4, HSPA4L, HSPH1, HTR2C, HTR4, HTR5A, HUWE1, IFT57, IFT88, IGF1, IGF2BP3, IGFL4, IGSF11, IGSF3, IGSF9B, IL17RC, IL1RAP, IL1RAPL1, IL1RAPL2, IL1RN, ILDR2, ILF3, IMMP1L, IMMP2L, INPP4B, INPP5A, INSC, IPPK, IQCJ-SCHIP1, IQSEC3, IQUB, IREB2, IRF4, ITFG1, ITGA2, ITGB1, ITGB6, ITGBL1, ITM2C, ITPK1, ITPKB, ITPRID1, ITSN2, JAKMIP1, JAZF1, JRK, KAT2B, KAT6B, KATNB1, KCNA6, KCNB2, KCND1, KCND2, KCND3, KCNH1, KCNH2, KCNH3, KCNH7, KCNH8, KCNIP3, KCNIP4, KCNJ2, KCNK2, KCNK9, KCNMA1, KCNQ1, KCNQ3, KCNQ4, KCNS2, KCNS3, KCNT2, KCTD1, KCTD14, KCTD16, KDM4B, KEAP1, KHDRBS2, KIAA0232, KIAA0825, KIAA0930, KIAA1328, KIAA1671, KIF13A, KIF16B, KIF1A, KIF21B, KIF25, KIF5C, KIRREL3, KITLG, KLF12, KLF3, KLHL1, KLHL14, KLHL20, KLHL24, KLHL29, KLHL7, KLHL8, KLRF1, KNL1, KRABD3, KRABD5, KRT33A, KRT36, KRT4, KRT79, KRTAP13-1, KRTAP19-7, KRTAP9-4, KSR1, KTN1, KYNU, L1CAM, LAMA1, LAMA2, LAMA4, LAMB3, LAMC3, LAMP1, LARS2, LATS1, LCLAT1, LCN8, LDB2, LDB3, LDLRAD3, LEMD2, LEPR, LHFPL2, LHFPL6, LIMS3, LIN28B, LIN7A, LIN7C, LINGO2, LIPI, LLGL1, LMBR1, LMCD1, LMLN, LMNB2, LMNTD1, LMO3, LMX1B, LONP1, LONRF1, LPA, LRAT, LRBA, LRCH1, LRFN2, LRP1B, LRP2, LRP6, LRPPRC, LRRC1, LRRC10, LRRC28, LRRC30, LRRC40, LRRC4C, LRRC55, LRRC7, LRRC74A, LRRC8B, LRRFIP1, LRRFIP2, LRRIQ1, LRRIQ3, LRRTM4, LSAMP, LSMEM2, LTB4R, LTBP1, LTO1, LUZP2, LYPD6B, LZTR1, MACF1, MACROD1, MACROD2, MAD1L1, MAD2L1, MAGEB5, MAGI1, MAGI2, MAGOH, MALRD1, MAML2, MAML3, MAN1A1, MAN1A2, MAN1C1, MAN2A1, MAN2B2, MANBA, MANEA, MAP2, MAP3K3, MAP7, MAPK10, MAPK4, MAPKAP1, MAPKAPK2, MAPKAPK3, MAPKBP1, MARCO, MARK1, MASP2, MATN1, MATN2, MBD6, MBNL2, MCC, MCF2L, MCHR2, MCTP1, MCTS1, MCU, MDFIC, MDGA1, MDGA2, MDN1, MECOM, MED13L, MED15, MED4, MEF2A, MEF2C, MEGF6, MEGF9, MEI4, MEIS1, MEMO1, MET, METAP2, METRN, METRNL, METTL25, MFHAS1, MGAM, MGAT4A, MGAT5, MGLL, MGMT, MGST2, MIB1, MICU2, MICU3, MIDEAS, MIPOL1, MITF, MKNK2, MLIP, MLLT3, MMAA, MMAB, MMEL1, MMP16, MMP26, MMP28, MMRN2, MOB2, MOB3A, MOB3B, MPDZ, MPPED2, MPRIP, MRAP, MRE11, MREG, MROH9, MRPS17, MRPS5, MS4A4E, MSANTD3, MSL3, MSMB, MSN, MSR1, MSRA, MSRB3, MTBP, MTCL1, MTERF1, MTG1, MTHFD1, MTM1, MTMR3, MTMR8, MTMR9, MTREX, MTUS2, MUC19, MUC8, MYBBP1A, MYCBP2, MYH10, MYH9, MYLK, MYO16, MYO3B, MYO7B, MYRIP, MYT1, N4BP1, NAA35, NAALADL2, NACAD, NACC1, NADK2, NAF1, NAGA, NALF1, NAT16, NAXD, NBAS, NCAM1, NCKAP5, NCOA1, NCOA2, NCOA3, NCOA6, NCOR2, NCS1, NDFIP2, NDN, NDST4, NDUFA10, NDUFAF2, NEBL, NECTIN3, NEDD4, NEGR1, NEK1, NEK11, NEK7, NELL2, NEMF, NETO1, NETO2, NEXMIF, NFATC1, NFIA, NFIB, NFIX, NFKB2, NHLRC3, NHS, NHSL1, NHSL2, NID2, NIPAL1, NIPBL, NISCH, NKAIN2, NKAIN3, NKD1, NKX2-3, NKX3-2, NLGN1, NLK, NMD3, NME8, NNT, NOCT, NOL4, NOS1, NPAS3, NPHP3, NPIPB4, NPL, NPSR1, NPY2R, NR6A1, NRG1, NRG2, NRG3, NRIP1, NRXN1, NRXN3, NSA2, NSD1, NSMCE1, NT5C2, NT5DC1, NTM, NTPCR, NTSR2, NUBPL, NUCB2, NUF2, NUP133, NUS1, NUTM2A, NWD2, OBSCN, OLFM3, OOSP2, OPCML, OPHN1, OPN4, OPRM1, OR2L13, OR4N2, OR8H1, ORAI1, OSBP2, OSBPL10, OSBPL3, OSBPL5, OSBPL9, OSTM1, OTULINL, OVOL1, OXCT1, OXR1, P3H2, PABIR3, PACRG, PACS2, PACSIN1, PADI2, PAFAH2, PAG1, PAGE3, PAIP2B, PALD1, PALLD, PALM2AKAP2, PALS1, PAN3, PAPLN, PAPOLA, PAPPA, PAPPA2, PAPSS2, PARD3, PARD3B, PARN, PARP11, PARPBP, PATJ, PATL1, PAX5, PAX7, PBX3, PCBP3, PCCA, PCDH10, PCDH11X, PCDH19, PCDH7, PCDH9, PCDHGA8, PCED1B, PCGF5, PCLO, PCNX3, PCSK2, PCSK5, PDCD10, PDCD6IP, PDE10A, PDE11A, PDE1A, PDE1C, PDE3A, PDE3B, PDE4B, PDE4D, PDE8B, PDGFD, PDLIM2, PDP1, PDXK, PDZD8, PDZRN4, PEAK1, PFKFB1, PFKM, PFKP, PFN2, PGCKA1, PGM2L1, PHAX, PHF14, PHF2, PHKB, PHLPP1, PHTF1, PHTF2, PIBF1, PID1, PIEZO1, PIEZO2, PIGA, PIK3C2B, PIK3C2G, PIK3C3, PIK3R1, PIK3R5, PIM2, PIR, PITX2, PJVK, PKN2, PKP2, PLAGL1, PLCB1, PLCB4, PLCE1, PLCG2, PLCH2, PLCL1, PLCL2, PLCXD3, PLD5, PLEKHD1, PLEKHG6, PLEKHH2, PLEKHM3, PLIN4, PLPP3, PLXDC2, PLXNA4, PLXNB2, PLXNC1, PMS1, PNISR, PNRC1, PODXL, POLA1, POLE2, POLR2M, PON1, POR, POTEB, POTEC, POU2F1, POU6F2, PPARD, PPARGC1B, PPHLN1, PPM1E, PPM1K, PPM1L, PPME1, PPP1CB, PPP1R1C, PPP2R1A, PPP2R2D, PPP3CA, PPP4R4, PRDM1, PRDM11, PRDM16, PRELID2, PREP, PRIM2, PRIMA1, PRKAR1B, PRKAR2A, PRKCA, PRKCB, PRKCE, PRKCZ, PRKD1, PRKG1, PRKN, PRMT2, PRODH, PRORP, PROS1, PRPF4, PRPS1, PRR11, PRR15L, PRR4, PRRX2, PRSS23, PRSS51, PRTFDC1, PRUNE2, PSAPL1, PSD3, PSMA5, PSMG4, PTCHD1, PTCHD3, PTCHD4, PTGER1, PTGER3, PTH2R, PTK2, PTP4A3, PTPN13, PTPN2, PTPN21, PTPN23, PTPN4, PTPN5, PTPRA, PTPRD, PTPRK, PTPRM, PTPRN2, PTPRQ, PTPRR, PTPRT, PTPRZ1, PUM2, PUS7, PXDNL, PXYLP1, PYROXD2, QKI, QSOX2, QTMAN, RAB11A, RAB12, RAB21, RAB27B, RAB28, RAB37, RAB3GAP1, RAB8B, RAC3, RAD23B, RAD51B, RAF1, RAI1, RAI14, RALBP1, RALGAPA1, RALGAPA2, RALGPS1, RALYL, RAMP1, RANBP1, RANBP17, RANBP3, RANGAP1, RAP1A, RAP1GAP, RAPGEF2, RAPGEF6, RASAL2, RASEF, RASGEF1A, RBBP4, RBBP6, RBBP8NL, RBFOX1, RBM17, RBM19, RBM26, RBM38, RBM4, RBMS1, RBMS3, RBP3, RCOR3, REC114, RECK, RECQL5, REDIC1, REEP1, REL, RELN, REPS2, RERE, RERG, RERGL, RETREG1, REV1, REV3L, RFC3, RFLNA, RFX3, RFX8, RGS12, RGS22, RGS6, RGS7, RICTOR, RIMKLB, RIMS2, RIN3, RLIM, RNF130, RNF144A, RNF145, RNF150, RNF169, RNF19B, RNF215, RNF32, ROBO1, ROBO2, ROCK1, RPA2, RPH3AL, RPL22, RPL34, RPS4X, RRAGD, RREB1, RSAD2, RSL24D1, RSPO2, RSPRY1, RSRC1, RSRP1, RTL3, RTL8B, RTN1, RUNX1, RUNX1T1, RUNX2, RWDD3, RXFP1, RXRA, RYBP, RYR2, RYR3, S100B, S1PR1, SAMD4A, SAMD5, SAMTOR, SAXO6, SBF1, SBNO2, SBSPON, SCAI, SCAP, SCAPER, SCEL, SCFD2, SCHIP1, SCMH1, SCN10A, SCN2A, SCN3A, SCN4A, SCN8A, SCUBE1, SCYL1, SDK1, SEC14L3, SEC22B, SEC24B, SELENOO, SELENOP, SEMA3A, SEMA3C, SEMA3F, SEMA4C, SEMA4D, SEMA5B, SEMA6D, SERP1, SERPINF1, SERPINH1, SERTAD2, SESN3, SETD5, SETD6, SETX, SEZ6L, SF3B1, SF3B2, SFXN5, SGCD, SGCG, SGCZ, SGMS1, SGTA, SH2D3C, SH3BGRL2, SH3BP2, SH3D19, SH3GL1, SH3GL2, SH3PXD2A, SH3RF3, SH3TC1, SHANK2, SHC2, SHISA9, SHISAL1, SHISAL2B, SHLD1, SHOC1, SHQ1, SHROOM2, SIAH3, SIGMAR1, SIMC1, SKI, SKIC3, SLC10A1, SLC12A2, SLC12A7, SLC13A1, SLC13A2, SLC13A3, SLC16A3, SLC16A7, SLC17A1, SLC19A1, SLC1A7, SLC22A12, SLC22A14, SLC22A3, SLC22A9, SLC24A3, SLC25A21, SLC25A26, SLC25A33, SLC25A38, SLC26A7, SLC27A2, SLC29A3, SLC36A3, SLC37A1, SLC37A3, SLC39A11, SLC39A12, SLC39A14, SLC39A9, SLC41A3, SLC44A1, SLC4A10, SLC4A4, SLC4A8, SLC5A10, SLC60A2, SLC6A1, SLC6A18, SLC6A19, SLC6A3, SLC6A7, SLC7A5, SLC8A3, SLC9A7, SLC9A9, SLC9C1, SLCO1A2, SLCO1B1, SLCO1C1, SLCO4A1, SLCO4C1, SLFNL1, SLIT2, SLITRK2, SLK, SLX9, SMAD5, SMAD6, SMAP1, SMARCB1, SMCO2, SMG1, SMIM14, SMPD3, SMYD3, SNAP23, SNAP29, SNAP47, SNAP91, SNAPC3, SNAPC4, SND1, SNORC, SNTB1, SNTG1, SNX21, SNX3, SNX7, SNX8, SOAT1, SORBS2, SORCS1, SORCS3, SOS1, SPAG16, SPAG17, SPART, SPAST, SPATA16, SPATA33, SPATS2L, SPDL1, SPDYA, SPEF2, SPHKAP, SPIDR, SPINK13, SPINK5, SPINK6, SPMIP11, SPOCK1, SPOCK2, SPON2, SPRY2, SPSB1, SPSB4, SPTLC3, SRCIN1, SRGAP1, SRGAP2, SRGAP3, SRPK2, SRPRB, SSBP2, SSH2, SSPN, SSR3, SSR4, ST6GAL1, ST6GALNAC3, ST8SIA1, ST8SIA6, STAB2, STAC, STARD13, STAU2, STIMATE-MUSTN1, STK10, STK17A, STK33, STK39, STK4, STPG2, STRADA, STRADB, STRBP, STRN3, STX19, STXBP4, STXBP5, STXBP5L, STXBP6, SUCLG2, SUFU, SUGCT, SUGT1, SULT1E1, SUMF1, SUSD6, SV2B, SVIL, SWAP70, SYDE2, SYK, SYN3, SYNE1, SYNPO2, SYNPR, SYT1, SYT14, SYT3, SYT7, SYTL1, SYTL2, TAB1, TAB2, TAB3, TACR1, TAF1B, TAF1D, TAFA1, TAFA5, TAGLN3, TANC2, TANGO6, TAOK1, TAPT1, TARBP2, TASOR2, TBC1D19, TBC1D5, TBCD, TBKBP1, TBX10, TBX15, TBX18, TBXAS1, TCF20, TDO2, TDRD1, TDRD12, TECRL, TECTA, TEDC1, TEKT4, TENM1, TENM2, TENT4B, TEX10, TEX11, TEX29, TFB1M, TGFB2, TGFBI, TGM3, THADA, THBS1, THOC1, THSD7B, TIAM1, TIGIT, TIPARP, TLE4, TLN2, TLR9, TMC2, TMCC1, TMCO1, TMCO5A, TMEM101, TMEM117, TMEM123, TMEM132B, TMEM132D, TMEM150C, TMEM179, TMEM179B, TMEM207, TMEM237, TMEM260, TMEM65, TMEM89, TMEM94, TMPRSS11D, TMPRSS13, TMPRSS15, TMTC2, TNFAIP3, TNFRSF21, TNIP3, TNK2, TNKS, TNNT1, TNR, TOM1L2, TOP1, TOP3B, TP53I13, TPCN2, TPD52L1, TPK1, TPRG1, TPSG1, TRAF2, TRAF3, TRAP1, TRAPPC3L, TRAPPC9, TRHDE, TRIM14, TRIM2, TRIM33, TRPC1, TRPC3, TRPC5, TRPC6, TRPC7, TRPM3, TRPM6, TRPM7, TRPS1, TSGA10, TSHR, TSHZ3, TSPAN12, TSPAN5, TSPAN9, TSPEAR, TSPOAP1, TSPYL5, TTBK1, TTC12, TTC27, TTK, TUBB4B, TUSC3, TXNDC11, TXNDC5, TXNRD3, TYW3, UBAP1L, UBAP2, UBE2E3, UBL3, UBLCP1, UBR2, UBR3, UBXN2B, UBXN4, UBXN7, UFM1, UGP2, UGT2B4, UHRF2, UMAD1, UNC119, UNC13C, UNC5A, UNC5B, UNC5C, UNC5D, UNC79, UNK, UPF2, UPF3B, UPK3B, UQCC3, UQCC5, URGCP, URM1, UROS, USH2A, USP24, USP31, USP32, USP34, USP36, USP47, USP53, USP54, USP6NL, UVRAG, UVSSA, UXS1, VASN, VAV2, VAV3, VCAN, VIPR2, VMA21, VMP1, VOPP1, VPS13B, VPS18, VPS28, VPS50, VPS54, VPS8, VRK2, VWA3B, VWA8, WAC, WAPL, WDFY2, WDR17, WDR35, WDR41, WDR7, WDR72, WDR90, WIF1, WNK2, WNK3, WNT4, WWC3, WWTR1, XAB2, XIRP2, XKR6, XPOT, XRCC4, XXYLT1, XYLT1, ZACN, ZAP70, ZBTB16, ZBTB20, ZBTB24, ZBTB40, ZBTB7C, ZC3H13, ZC3H18, ZC3H3, ZC3H7B, ZC4H2, ZCCHC7, ZDHHC13, ZEB1, ZFAND3, ZFP30, ZFP36, ZFPM2, ZMAT4, ZMAT5, ZMIZ1, ZNF107, ZNF142, ZNF155, ZNF19, ZNF215, ZNF234, ZNF257, ZNF268, ZNF280C, ZNF365, ZNF385A, ZNF385D, ZNF407, ZNF423, ZNF48, ZNF485, ZNF521, ZNF536, ZNF540, ZNF592, ZNF646, ZNF665, ZNF675, ZNF704, ZNF705A, ZNF736, ZNF800, ZNF804A, ZNF835, ZPLD1, ZZZ3
